Paper: PMC11357993
Gene lists read by software from the paper's tables and supplementary files (Rummagene). Names were converted to human gene symbols, whatever the organism studied; row order is not kept.

Column: 41586_2024_7706_MOESM3_ESM.xlsx-Supp_table3-Unnamed_4
Genes (68): MEF2A, RFX1, E2F1, PHOX2A, NRF1, ZBTB12, PRDM15, TCF12, PAX6, DUX4, TEAD1, HIF1A, MYC, SMAD5, SRF, GATA6, NFIA, MYB, ZNF317, EBF2, CREB3, NKX2-2, HOXB9, PBX3, SIX3, SMAD2, GRHL1, SIX1, POU4F1, ONECUT1, NFIL3, EGR1, PBX2, ZNF143, ZIC3, RHOXF1, CDX2, NFATC1, PAX3, HOXA9, ZBTB7B, VDR, BHLHE40, ZNF410, ZNF449, SREBF1, RUNX1, TCF3, KLF1, FOXA1, ASCL1, MYBL1, NEUROG2, HNF1A, TP53, GLI2, POU2F1, NFYA, ZBED1, BARHL1, ZNF24, NR2F2, GCM1, MITF, TFAP2A, PLAGL1, AR, CEBPA

Column: 41586_2024_7706_MOESM3_ESM.xlsx-Supp_table3-Unnamed_5
Genes (73): PRDM4, SMAD5, BHLHE40, SIX3, GCM1, NEUROG2, TCF3, BARX2, EBF2, SMAD2, PLAGL1, PHOX2A, ONECUT1, ASCL1, HOXB9, CREB3, RHOXF1, STAT4, ZNF143, PBX3, MITF, IRF1, PAX3, ZBTB7B, DUX4, EGR3, NFIL3, ZBTB12, STAT1, MEF2A, ZIC3, PAX6, GLI2, SREBF1, NRF1, ZNF341, SRF, ZBED1, TP53, MYBL1, CEBPA, FOXA1, PRDM15, NFATC1, GRHL1, TCF12, TBX1, MYC, RUNX1, SIX1, VDR, GATA6, TBXT, POU1F1, HIF1A, E2F1, ZNF317, TEAD1, ZNF410, POU4F1, AR, KLF1, NKX2-2, NFYA, ZNF24, TFAP2A, HOXA9, MYB, RFX1, BARHL1, ZNF449, CDX1, NFIA

Column: 41586_2024_7706_MOESM3_ESM.xlsx-Supp_table3-Unnamed_11
Genes (7): FEV, NHLH1, JUND, CREB3L4, GMEB1, NFE2L1, TFAP4
